Gene lists read by software from the paper's tables and supplementary files (Rummagene). Names were converted to human gene symbols, whatever the organism studied; row order is not kept.

Genes (5): PIGT, PIGV, PIGA, PIGN, PGAP3
Column: 13073_2017_510_MOESM1_ESM.docx-0-Gene

Genes (7): PGAP3, PIGT, PIGA, PIGO, PIGN, PIGV, PIGW
Column: 13073_2017_510_MOESM1_ESM.docx-1-Gene

Paper: PMC5759841
